Paper: PMC12397687
Source: Rummagene, which extracts columns of genes from supplementary tables. Genes are given as human symbols even where the study used another organism, and not in the table's order.

Column: CAM4-14-e71185.nxml-TABLE_1-Core_molecule
Genes (15): CMTM6 PTBP1 GPR37 FABP4 UBTD1 KMT5A BRIX1 STING1 MLLT3 PTPN11 SOX2 EGLN1 SPAG4 PROX1 NSUN2

Column: CAM4-14-e71185.nxml-TABLE_2-Target_molecule
Genes (15): ART1 RPIA PLOD2 ARL15 PFKFB4 SLC2A14 PCK2 ATF4 DPYSL2 SLC2A5 FUT2 PBX3 RARRES1 SCD SIRT6
